Source: Rummagene, which extracts columns of genes from supplementary tables. Genes are given as human symbols even where the study used another organism, and not in the table's order.

Genes (88): NOTCH2 DLL1 FGF4 RPL13A CD4 PPARG SOX2 CCND2 NOTCH1 CDH1 DLL3 GJA1 DVL1 FZD1 DHH HDAC2 TUBB3 ALPI IGF1 BMP1 FGFR1 JAG1 MME CD8B BMP3 SOX1 AXIN1 FRAT1 B2M APC CD44 COL2A1 MSX1 CD8A CXCL12 ASCL2 ACAN CDH2 RB1 ISL1 PDX1 MYC COL1A1 S100B NUMB HSPA9 DTX2 CDC42 GJB1 ALDH1A1 ALDH2 MYOD1 PARD6A BMP2 KAT2A CCND1 FOXA2 BGLAP DTX1 CTNNA1 GDF2 TBXT ADAR BTRC CD3D HPRT1 GAPDH GDF3 FGF1 KAT7 KRT15 KAT8 COL9A1 GJB2 FGF2 ABCG2 NEUROG2 EP300 ACTB FGF3 CCNA2 NCAM1 SIGMAR1 PPARD TERT ACTC1 CCNE1 WNT1
Column: pone.0022158.s013.docx-0-Gene_Name
Caption: description of cell sorting and RNA extraction procedures as well as of raw data (**Tables S3**)  Ct raw data of RT2 Profiler PCR Arrays (stem cells related transcripts). HGDC: Human Genomic DNA contamination Control; RTC = Reverse Transcription Control; PPC = Positive PCR Control.(DOCX)  Click here for additional data file

Paper: PMC3138768
